Paper: PMC11305386
Source: Rummagene, which extracts columns of genes from supplementary tables. Genes are given as human symbols even where the study used another organism, and not in the table's order.

Column: sciadv.adl4043_sm.pdf-0-MDA-MB-468-Cas9
Genes (6): RPL9, PCNA, RPA3, CDK9, CDK1, RPL23A

Column: sciadv.adl4043_sm.pdf-1-Unnamed_1
Genes (44): CERS4, ZNF354A, ZNF7, ZFP41, SUB1, MAFG, SRF, ZNF706, ZNF143, ZNF691, HMG20B, ZNF496, ZNF335, ZBTB7B, MAFA, NFYA, YBX2, YY1, ZFP64, SOX9, CDC5L, ZNF470, GLI4, NFIX, GRHL2, NRF1, BARX1, THAP1, ZHX1, IRF6, YBX1, MYC, MYBL2, VEZF1, ZNF696, ZNF217, E2F4, ZNF319, HMGXB3, TRPS1, ZFX, ZNF579, TFDP1, NFIL3

Column: sciadv.adl4043_sm.pdf-2-Positive
Genes (8): POLR2D, RPL9, POLR2A, PCNA, RPA3, RPL23A, CDK9, CDK1
